Gene lists read by software from the paper's tables and supplementary files (Rummagene). Names were converted to human gene symbols, whatever the organism studied; row order is not kept.

Genes (8): RPLP1, RPLP2, SP1, SP2, SP3, SP4, SP5, SP6
Column: MARC-46-2400601.nxml-Table_3-Polymers

Genes (6): SP1, SP2, SP3, SP4, SP5, SP6
Column: MARC-46-2400601-s001.docx-0-Polymers

Paper: PMC11713867
